Source: Rummagene, which extracts columns of genes from supplementary tables. Genes are given as human symbols even where the study used another organism, and not in the table's order.

Genes (6): CREB1 DLG1 NBEA PTK2B SOS1 STAT3
Column: pone.0314428.s001.xlsx-Pathway_Genes-CAMK2D

Genes (26): BANK1 CAMK2D CDK19 CEP97 CR2 CREB1 FAF1 FCRLA FGGY HDAC9 LAMC1 LTV1 PIM1 POT1 PTK2B RASA1 ROCK2 SDCCAG8 SPICE1 SSBP1 STAT3 TBC1D5 TBCK WDPCP XPO1 ZDHHC2
Column: pone.0314428.s001.xlsx-GO-BP_Genes-AHSA2P

Genes (28): AP3B1 BANK1 BMP2K CAMK2D CDK19 CYB5R4 DLG1 FAF1 FCRL2 HDAC9 HMBOX1 KMO LARS1 LRBA LYST NBEA PIM1 POT1 PTK2B PTPRK RASA1 ROCK2 SH3BP5 SOS1 STAT3 TBC1D5 TBCK VAV3
Column: pone.0314428.s001.xlsx-GO-MF_Genes-AK9

Genes (7): FAF1 GABBR1 POT1 PTK2B RNF7 SMARCA5 ZDHHC2
Column: pone.0314428.s001.xlsx-GO-CC-Genes

Genes (41): AFF3 AK9 ARB2A BBX BMP2K CAMK2D CDK19 CHML CREB1 DDX20 DECR1 DLG1 FAF1 FIG4 GABBR1 HACE1 HDAC9 HMBOX1 INTS3 KHDRBS2 LTV1 MAN2A1 PAQR3 PIM1 POT1 PTK2B RAB33A RNF7 SCAI SMARCA5 SRSF7 SSBP1 STAT3 SWT1 TRA2B WDR70 XPO1 ZBTB40 ZDHHC2 ZMYND8 ZNF326
Column: pone.0314428.s001.xlsx-GO-CC_Genes-ABRAXAS1

Genes (840): AARS1 ABCB1 ABCE1 ABHD18 ABHD5 ABRACL ABRAXAS1 ACAT2 ACSL3 ACTC1 ADAM19 ADARB1 ADK AFF3 AFF4 AGBL2 AHCYL2 AK9 AKAP6 AKIRIN1 AKIRIN2 ALCAM ALMS1 AMD1 ANAPC5 ANKRA2 ANKRD22 ANKRD28 ANO10 ANP32D ANTXR2 AP3B1 AP4B1 APOL6 APPL1 ARB2A AREG ARHGAP19 ARHGAP32 ARID1B ARID4B ARL15 ARRDC3 ART1 ATAD2B ATF7IP2 ATG4C ATG5 ATL2 ATOH1 ATP10D ATP5PD ATP6V1D ATP8A1 ATRX BAG2 BANK1 BBX BCKDHB BCLAF1 BDP1 BHLHA15 BLOC1S2 BLZF1 BMP15 BMP2K BNIP1 BRMS1L BTBD6 BZW1 C19orf53 C20orf144 C3orf38 C5 C7orf25 C9orf72 CACYBP CALHM2 CAMK2A CAMK2D CAMK2N1 CAMKMT CAPN7 CARD8 CASD1 CAST CCDC14 CCDC141 CCDC146 CCDC191 CCDC28A CCDC92 CCL7 CCNC CCND2 CCNT2 CCSER1 CD180 CD22 CD247 CD2AP CD38 CD70 CD72 CDC42SE1 CDCA7L CDK14 CDK19 CDK7 CENPC CENPX CEP135 CEP63 CEP85L CEP97 CERS6 CHCHD5 CHD1L CHML CHRM3 CHRM4 CHRNB4 CHSY1 CIAO2B CIITA CIRSR CLDN12 CLDN17 CLK4 COL19A1 COMMD10 COMMD6 COPS4 COX14 COX20 COX6C COXFA4 CPEB4 CPLANE1 CPNE3 CR2 CREB1 CRIPT CSPP1 CST2 CTPS1 CUL3 CXCL10 CXCL9 CYB5R2 CYB5R4 CYP1B1 DAAM1 DBF4 DBR1 DCAF16 DCAF4 DDHD2 DDX20 DDX53 DDX60 DECR1 DEFB125 DEGS1 DGKD DIAPH2 DIPK1B DLD DLG1 DLX1 DLX3 DMXL1 DNAJC10 DNAJC18 DNAJC2 DNM1L DOCK8 DPAGT1 DPH5 DRC8 DTWD2 DYNC1I2 DZIP3 E2F5 EAF2 EBLN2 EEF1A1 EFCAB13 EFHC1 EHBP1 EIF1B EIF2AK2 EIF2B3 EIF4G3 EIF4H EIF5B ELL2 ELOVL3 EMC3 EMP3 ENSA ENY2 EPB41L2 ERLEC1 ERO1B ERP29 ETF1 ETV6 EVI5 EXOC4 EXOSC9 EZH2 FAAH2 FAF1 FAM107B FAM117B FAM47A FAM53C FARS2 FASTKD2 FCER2 FCHO2 FCHSD2 FCRL1 FCRL2 FCRL5 FCRLA FER FGD2 FGGY FIG4 FIRRM FLACC1 FLRT1 FRYL FTL FUBP1 FUT8 GABARAPL2 GABBR1 GABPB2 GABRG1 GALNT3 GAPT GATA3 GCA GCSAM GINM1 GK3 GLMN GMDS GNAI3 GNG8 GNGT2 GOLGB1 GPR155 GPR160 GPR18 GPX4 GSPT1 GTPBP8 H2AX H2AZ1 H2BC10 H3C3 H4C3 HACE1 HBP1 HDAC2 HDAC9 HECTD4 HEMK2 HES7 HGSNAT HIBCH HINT3 HIPK1 HIPK2 HLA-DOB HLA-DQA2 HMBOX1 HOOK1 HOXB2 HPD HSDL2 HSF2 HSPA4 HTR7 HYCC1 IFITM2 IFITM3 IFNGR1 IFRD1 IFT57 IFT88 IGFL4 IKZF2 IL10RA IL1RAP IL2RA IL4R IL6 ILKAP INKA1 INPP5F INTS3 INTS8 IP6K2 IQCF2 IRF1 ITGA4 ITGB3BP ITPR1 IVL IVNS1ABP JARID2 JAZF1 JCHAIN JUN KANSL1L KBTBD2 KCNA1 KCNH8 KCNIP2 KCNJ4 KCNJ8 KCNQ5 KCTD11 KHDRBS2 KHK KIF16B KIF21B KIF3A KLF8 KLHL2 KLHL24 KLK10 KMO KNTC1 KPNA1 KPNA2 KRTAP10-12 KRTAP10-7 KRTAP10-8 KRTAP13-3 KRTAP21-1 KTN1 L3HYPDH LACTB LAGE3 LAMC1 LARS1 LBR LCE1D LCN12 LDAH LIF LLPH LMBRD1 LMLN LPCAT1 LRBA LRFN3 LRIF1 LRRC4C LRRFIP1 LSM2 LSM5 LTV1 LY6H LY86 LYPLAL1 LYST LZIC LZTFL1 MACF1 MAGT1 MAK MAK16 MAML2 MAN2A1 MANEA MAP9 MAPKAP1 MARCHF3 MBD5 MBNL3 MDM4 MED10 MED25 MED4 METAP1 METAP1D METTL15 METTL6 MFN1 MID2 MIDEAS MIER1 MIER3 MINDY1 MIOS MLH1 MLLT11 MMADHC MME MOSMO MPC2 MPV17 MPZL2 MRGPRX1 MRPL47 MRPS10 MRPS14 MRPS18C MTFP1 MTFR1 MTMR12 MYF6 MYLIP MYNN MYO1B MYO1E MYO9A MZB1 N4BP2 NAA15 NANOGNB NARS2 NASP NBEA NBEAL1 NDC1 NDC80 NDRG3 NDUFAF6 NDUFB5 NEK4 NFE2L1 NGLY1 NIBAN3 NICN1 NIPAL2 NLRC5 NNAT NOD1 NOL10 NRDC NSMCE1 NSMCE2 NSUN6 NT5E NUDT22 NUP54 NXPH2 OAS1 ODF2L ODR4 OGFRL1 OR13F1 OR1E1 OR1I1 OR1L1 OR1L3 OR1L6 OR1L8 OR1M1 OR2B6 OR2K2 OR2L2 OR2L8 OR2V2 OR3A3 OR51A7 OR51B4 OR51D1 OR51S1 OR52A1 OR52B4 OR52E4 OR52N4 OR6B3 OR6C76 OR6N2 OR8B8 OR8H2 OR8S1 OSBPL10 OSTN OXA1L OXR1 P2RY14 PABIR3 PACS2 PAG1 PAM PAN2 PAQR3 PARP15 PATJ PAX5 PCSK1N PDS5A PEG10 PELI1 PEX2 PFKFB2 PFN4 PGM3 PHF7 PI4K2B PIGF PIGH PIGK PIK3C2B PIK3CA PIM1 PIP PIP5K1B PJA2 PLAC8 PLK2 PLPP5 PLXNC1 PMPCB PNISR PNOC PNPLA8 POLB POLR1F POLR3G POT1 PPID PPP1R15B PPP1R21 PPP2R5C PPP4R3C PREPL PRIMPOL PRKAG2 PRKCD PRKD3 PRMT3 PRP4K PRPF40A PSME4 PTBP2 PTGDS PTK2 PTK2B PTPN21 PTPRK PUS3 RAB11FIP1 RAB1A RAB28 RAB2A RAB33A RAB34 RAB3A RABGAP1L RAD17 RAD18 RALGAPA2 RAP1B RASA1 RASA2 RASGRP3 RBM14 RBM48 RBM5 RBM8A RCN2 RCSD1 RDH16 RFX5 RFX7 RGL2 RHOH RINT1 RIOK1 RLF RNASE6 RND1 RNF122 RNF139 RNF166 RNF7 RNFT1 ROCK2 RORA RPIA RPL36AL RPS19 RRAGC RRP12 RSRP1 RUNX3 S100A16 S100A7 SAMD9 SAMD9L SASS6 SATB1 SAXO1 SCAI SCG2 SCLT1 SCML4 SCN3A SCP2D1 SCPEP1 SDCCAG8 SDHC SDR42E1 SEC61G SEC63 SEMA6B SEMG2 SENP2 SEPTIN9 SERPINF1 SERTAD2 SESN1 SESTD1 SF3B6 SFR1 SFT2D2 SH2D2A SH3BP5 SHISAL2A SKIC3 SKP1 SLC11A2 SLC15A2 SLC25A16 SLC25A37 SLC35A1 SLC35D4 SLC35F5 SLC38A11 SLC3A2 SLC50A1 SLC5A6 SLC7A1 SLC7A7 SLF1 SLMAP SMARCA5 SMARCC1 SMIM14 SMPD2 SMPX SNAP29 SNUPN SNX2 SNX9 SOAT1 SOCS3 SOS1 SP100 SPANXB1 SPATA20 SPICE1 SPINT4 SPMIP2 SPOPL SPRR2A SPRY1 SQLE SRBD1 SREK1 SRM SRPK1 SRSF10 SRSF7 SSBP1 SSBP2 SSBP3 SSTR3 STAP1 STAT1 STAT3 STIM2 STK17B STMN2 STPG4 STRBP STT3B STX7 SULT1B1 SUMO2 SUMO4 SUPT3H SUPT7L SWT1 SYF2 SYNGR3 SYTL2 TAGAP TAPT1 TARBP1 TAS2R10 TAS2R31 TBC1D19 TBC1D23 TBC1D32 TBC1D5 TBCK TCEAL8 TCTN1 TEC TESK2 TEX19 TFB2M TFDP3 TGM2 THADA THEM4 THTPA THUMPD2 TIGD1 TIMM17A TLR1 TLR6 TMEM126A TMEM131L TMEM156 TMEM243 TMEM254 TMEM51 TMEM59 TMEM63A TMEM67 TMEM70 TMEM87B TMF1 TNFSF10 TOMM70 TOR1AIP2 TOX TP53INP1 TPD52 TPK1 TPST1 TRA2A TRA2B TRAF3IP3 TRAK2 TRAPPC13 TRIM38 TRMT112 TRMT61B TRNT1 TSC22D3 TSGA10 TSHZ3 TSLIG2 TTC14 TTC27 TUBB TUT4 U2AF1 UBA3 UBA6 UBE2D1 UBE2H UBE2J1 UBE2L6 UBQLN4 UCHL3 UFC1 UFSP2 UGT8 UQCC2 USP28 USP40 USP45 UTP11 UTP15 UTRN VAV3 VCPKMT VHLL VNN2 VPS41 VTA1 WARS1 WASF1 WDPCP WDR19 WDR26 WDR35 WDR70 WNK1 WRN XPO1 XYLT1 YEATS4 YTHDC1 YTHDF2 YTHDF3 ZBTB11 ZBTB34 ZBTB35 ZBTB4 ZBTB40 ZBTB43 ZBTB6 ZC3H10 ZCCHC10 ZCCHC7 ZDHHC2 ZDHHC23 ZFC3H1 ZMAT1 ZMAT3 ZMPSTE24 ZMYM4 ZMYND8 ZNF107 ZNF138 ZNF214 ZNF256 ZNF318 ZNF326 ZNF382 ZNF394 ZNF431 ZNF473 ZNF487 ZNF512 ZNF529 ZNF571 ZNF614 ZNF639 ZNF644 ZNF667 ZSCAN30 ZSWIM3
Column: pone.0314428.s002.xlsx-Sheet1-Table_S1_List_of_MS-associated_DEGs

Paper: PMC11658499
